Source: Rummagene, which extracts columns of genes from supplementary tables. Genes are given as human symbols even where the study used another organism, and not in the table's order.

Genes (54): NCAM1 SLC6A3 SYT1 CALB2 BCAN TNC CACNG2 NPY RTN4R EPHA5 ERBB4 EFNA5 NRG1 SST NTF3 GDNF FGF1 MAP2 NPTX2 BDNF CXCL12 DRD1 SYN3 NCAN CCK DLG4 GABBR1 GDF10 GAD1 SYNPO ATRX IGF1 GRM5 GAPDH EFNB1 SYP CNR1 VIP GAP43 VCAN ARC TNR SLC6A1 GRIN1 RTN4 NPTX1 APOE BASP1 GPHN ACAN SLC32A1 SLC17A7 TGFB1 NGF
Column: elife-68852-supp1.xlsx-Sheet1-Abbreviation
Caption: increased perilesional inhibitory influences. While we did survey for markers of inhibition and excitation (**Supplementary file 1**)  Genes surveyed for RT-PCR Analysis

Paper: PMC9333991
